Source: Rummagene, which extracts columns of genes from supplementary tables. Genes are given as human symbols even where the study used another organism, and not in the table's order.

Genes (5): BNIP3 TNFSF10 BIRC5 TNF GADD45A
Column: nihms-1622763.nxml--Unnamed_3
Caption: both cell lines, the fold changes in expression and P values are given in **Table 1**  mRNA gene expression fold changes in MM-231 and MM-468 TNBC cells after exposure to RA for 48 h. In MM-231 cells (left panel), HRK, TNFRSF25, and BNIP3 were upregulated, while TNFRSF11B was repressed. Comparably, MM-468 cells (right panel) TNF, GADD45A and BNIP3, were upregulated, while TNFSF10 and BIRC5 were inhibitedTarget geneTNFGADD45ABNIP3TNFSF10BIRC5

Paper: PMC7541730
